Paper: PMC3253179
Source: Rummagene, which extracts columns of genes from supplementary tables. Genes are given as human symbols even where the study used another organism, and not in the table's order.

Column: nihms319712.nxml--Unnamed_0
Caption: et al., 2005; Viswanathan et al., 2009 were markedly reduced in NIK knock-down cells (**Table 1**)  Microarray data from NIK depleted cells and tumors confirmed by qRT-PCR (normalized to non-silencing control) to examine gene expression changes which are indicative of less tumorigenecity compared to the controlc-Mycc-MetCXCR4CCND2Xaf1CD36TSC22D3TRIM22ZNF711LIN28B
Genes (9): CXCR4, LIN28B, CCND2, TSC22D3, MYC, MET, TRIM22, ZNF711, CD36
